Paper: PMC3794544
Gene lists read by software from the paper's tables and supplementary files (Rummagene). Names were converted to human gene symbols, whatever the organism studied; row order is not kept.

Column: BMRI2013-815894.nxml--Target_gene
Caption: (Table 2) with those obtained from 543 serous ovarian carcinomas in the TCGA sample (**Table 3**)  Median β-values at selected genesa in 543 serous ovarian carcinomas from The Cancer Genome AtlasERGISL1LY6G6EeMST1RNRG1THBS2
Genes (5): NRG1, MST1R, THBS2, ISL1, ERG
